Paper: PMC9096030
Source: Rummagene, which extracts columns of genes from supplementary tables. Genes are given as human symbols even where the study used another organism, and not in the table's order.

Column: Table_1.DOCX-0-Gene
Caption: using the National Center for Biotechnology Information (NCBI) Primer-BLAST online program as shown in **Supplementary Table 1**  Click here for additional data file
Genes (7): GAPDH, IL6, ITGA3, ITGA6, ITGB4, NAMPT, VEGFA

Column: fped-10-839110.nxml--Unnamed_0
Caption: by using the Venn analysis (Figure 3B), including 11 upregulated and 11 downregulated genes (**Table 2**)  The 22 differentially expressed autophagy-related genes in human NEC derived from dataset GSE46619NLRC4NAMPTSPHK1DRAM1HIF1APPP1R15AVEGFAMAP1LC3BWIPI1BNIP3LRGS19NKX2-3SERPINA1ULK3PRKAB1MAPK3ITGA3CASP1ITGA6ERBB2TNFSF10ITGB4
Genes (22): BNIP3L, CASP1, DRAM1, ERBB2, HIF1A, ITGA3, ITGA6, ITGB4, MAP1LC3B, MAPK3, NAMPT, NKX2-3, NLRC4, PPP1R15A, PRKAB1, RGS19, SERPINA1, SPHK1, TNFSF10, ULK3, VEGFA, WIPI1
